Paper: PMC10514237
Source: Rummagene, which extracts columns of genes from supplementary tables. Genes are given as human symbols even where the study used another organism, and not in the table's order.

Column: v319.xml-Table_3-Key_Nearby_Gene_s
Genes (5): ACE, DOC2A, GALNT7, SERPINB1, TSPAN14

Column: v319.xml-Table_4-Population_AF
Genes (7): ACE, EXOC3L1, HSPG2, LRP1B, PAPLN, SCARF2, TSPAN10
